Paper: PMC4589953
Gene lists read by software from the paper's tables and supplementary files (Rummagene). Names were converted to human gene symbols, whatever the organism studied; row order is not kept.

Column: 13000_2015_Article_344.nxml--Marker
Caption: sections of 3 μm thickness and immunostain was performed with the primary antibodies (Table **1**)  Summary of antibodies employed in this caseCK7AMACRCA19-9VimentinCD138CD10p63PSAPAX8PAX2Ki-67
Genes (6): AMACR KRT7 MME PAX2 PAX8 SDC1
